Paper: PMC12272973
Gene lists read by software from the paper's tables and supplementary files (Rummagene). Names were converted to human gene symbols, whatever the organism studied; row order is not kept.

Column: 12903_2025_Article_6444.nxml-Table_3-Case_ID
Genes (8): C12orf57 C2 C3 C4A C5 C6 C7 C9
